Paper: PMC9971728
Source: Rummagene, which extracts columns of genes from supplementary tables. Genes are given as human symbols even where the study used another organism, and not in the table's order.

Column: fnut-10-1076569.nxml--Genes
Caption: against NAFLD come to light. Detailed information on the action targets is provided in **Table 2**  Twenty key target genes of Resinacein S related to NAFLDNR1H4CYP17A1MMP1FDFT1TNFAGTR1AKT1AKT2CYP3A4DNMT1ESR1HMGCRMMP2MMP9MTORNOS2PIK3CAPTPN11SERPINA6SHBG
Genes (20): NOS2 NR1H4 PIK3CA AKT1 AGTR1 MTOR ESR1 AKT2 SERPINA6 PTPN11 SHBG DNMT1 CYP3A4 MMP2 MMP9 MMP1 HMGCR TNF FDFT1 CYP17A1
